Paper: PMC8873481
Source: Rummagene, which extracts columns of genes from supplementary tables. Genes are given as human symbols even where the study used another organism, and not in the table's order.

Column: 41419_2022_4622_MOESM8_ESM.xlsx-MuvsWT-Gene_name
Caption: Since K2**1**  Supplementary Table
Genes (2128): XRCC4, TNRC6B, CABIN1, ARHGAP35, ELAC2, RPS5, PANK4, METTL2B, ERCC5, DDX3X, NDRG3, TMCC2, CTDSPL2, STK11, WAPL, TJAP1, PIP4P1, DNAAF2, EYA3, RAB1A, GPRC5B, DSN1, ARHGEF28, DENR, ZFR, SRGAP3, MKI67, H1-2, ZC2HC1A, DTNA, PRKD1, BCL9, TMEM237, MARK3, IRF2BPL, MCM6, ATXN1, KIAA1671, POLD3, PHACTR4, ABLIM1, ARFGAP1, DNTTIP2, CAMKK2, PHACTR2, TAF9, ZC3H14, CECR2, AEBP2, SEC62, SRGAP1, RAB11FIP1, POLR1A, DOCK7, EHMT2, MAST2, MTCL2, PPFIA3, PPP1R10, MEF2A, ZFYVE19, RBM25, SENP1, SNRPD2, DYNC1LI2, RPRD1A, CHAMP1, SPATS2L, CAST, HMG20A, RAB11FIP2, SUB1, MAZ, THOC5, RIPOR1, THOC2, TICRR, URI1, ATP6V0A1, MYL12A, RBMS2, RIPOR2, PTPRU, ZNF711, CEP350, SFPQ, JMJD1C, GMNN, PFN2, UTP25, PCYT1A, TMEM230, TPPP, GRB10, SV2A, NUFIP2, ANKRD27, BRSK2, SIPA1, ATAD5, HNRNPAB, RALGAPA1, CDK13, RBM23, C1orf21, DAG1, ACTG1, UBE2J1, KIF16B, SMG1, MICAL3, NUF2, CTTN, TANK, TCP11L1, PLXDC2, CRTC2, ANKRD26, AKNA, MYO5A, ANTXR1, TP53BP1, SYNPO, NUDT5, HCFC1, BRD7, RRP1B, TIMM44, NUP93, HSP90AA1, GATAD2B, RMP64, LRCH1, RFC4, HES1, MPP2, H1-10, CEP76, HSPD1, IQGAP1, TMEM74B, ALMS1, KMT2C, AHNAK, HEXIM2, CNP, SCD, SPICE1, SNX14, RUSC2, SENP3, WDR77, INTU, CWF19L2, MYEF2, RASSF1, NDEL1, DOCK11, BRD9, IQSEC1, CLIP2, DKC1, LDB1, MIER3, PEX14, BUB1B, NOAZFP, SUGP1, PEA15, ACLY, SH2D3C, MYO9B, RFC1, ZGPAT, FARSA, EML3, EEPD1, FUBP1, TRMT2A, NAV1, SRSF4, PFKFB3, BRMS1L, TAOK1, CHD9, FNBP1L, TBC1D5, ARL6IP5, PAXBP1, NPM1, ANKHD1, MTA2, GMPS, MAP3K20, IFNGR1, BLTP1, DTL, PML, DENND4C, RASSF3, ULK2, EPN1, FAM193A, TOMM70, PLEKHA3, HIC2, SHTN1, KNOP1, MAP1S, EFR3A, AHCTF1, EPS15L1, SLC4A8, COBLL1, KIF5C, ATP13A1, UBXN7, MAST4, WNK3, SRSF5, ZRSR2, CCDC86, RIPK1, NEK4, OSBPL6, UNG, ATRX, ASNS, REXO1, HAUS6, NHSL1, MICAL1, EIF2S1, EPB41L1, MOCS3, TRIM24, ARHGEF11, SPAST, PPP1R2B, CAMKK1, RBM6, ARHGAP29, ARFGAP3, IL10RB, NCR3LG1, TPI1, PPP1R15A, NHERF1, ZNF768, CBX1, RNPS1, EML1, EIF4G3, RIC8A, ATR, PAK2, VPS26B, RRAGC, EI24, PCNT, GPAT3, PACS2, WASHC5, NADK, PWP1, PTBP3, EMD, RPP30, IMPDH2, RAB2B, TRA2B, HNRNPU, CAMSAP3, SLC4A2, EIF4EBP1, MASTL, ABTB2, ST13, ZEB1, MACROH2A1, RPAP3, PRKD2, SZRD1, MYC, OSTF1, FRMD5, SRSF11, KPNA2, HNRNPC, CNNM3, GPR50, CCT6A, PPHLN1, TRAF4, KLRG2, CAP1, MPHOSPH8, SYNJ1, HABP4, RAB3GAP2, NELFE, CBX8, ANXA2, EIF2B5, BRPF1, CELF1, DAB2IP, TCF3, F11R, ZKSCAN8, NUP35, LENG8, HYCC2, GSE1, RAD51AP1, RAD18, CTTNBP2NL, GP1BB, GARRE1, DNM1, PRKAR2B, RBM5, FAM131B, PRKDC, ZNF609, LIG3, CDC6, SLC16A1, TIAM1, AFF3, ABL2, BCR, MCM3, R3HDM1, SHROOM3, CXXC1, MID1, IGF2BP1, NFIC, TIAM2, JPT2, CTNNB1, LARP1, PRRT3, TFE3, LRWD1, JCAD, DNMT1, ATXN2L, WDFY3, DCP1B, CNOT12, OSBPL10, WAC, TRIM28, SMARCA5, ZFHX4, KIF5A, GTSE1, LRRFIP2, ZMYM4, AP3B2, RSF1, SOX13, FBXL2, HNRNPA3, HAT1, C1orf226, ZC3H11A, PUM2, RIF1, GLI2, PRDX6, BAZ1A, EVI5, RTF1, NAMPT, SLC1A5, FAM241B, ATP6V1A, KLC4, SLTM, AP1M1, PTPRA, SAFB2, OSBPL11, CLASP1, STRN3, TUBB, DDA1, DOT1L, CHTF18, RUSF1, WDR20, RBM15, RUBCN, TPX2, CLIP1, PCF11, KIF18A, TNRC6A, RANBP10, NOPCHAP1, SSH3, USP54, TAF1C, DDI2, BCOR, TFAP4, TMEM185B, TBKBP1, PDCL, ATF4, VPS41, TPD52L2, PDS5A, PNPLA2, PFKL, PALLD, TFIP11, HNRNPA0, KHNYN, RANBP1, CHD2, SRSF6, EGLN1, MLLT3, SPINDOC, KIF1A, PPP1R12C, RPAIN, KIDINS220, EPHA2, DOCK6, SLC35F6, LSM12, TRPS1, MTMR3, LRBA, ARAP3, METTL1, TRIM37, TBC1D10A, POLA1, EPRS1, DAB2, GBF1, RASAL2, CAAP1, CCNYL1, RBM27, ESF1, NFKB2, ANK3, AAK1, NEK1, GFPT1, PRRT4, CDC23, ERC1, RNF169, SPEN, ENTR1, PLEC, TPR, TSLIG2, EIF4G2, CDC42EP4, ACACA, TASOR2, C12orf43, MAP7D1, PRPF38B, MAP3K2, MARK1, DLGAP4, C9orf40, AATF, IK, STIM1, PKP4, CNTRL, RPL14, MPLKIP, SH3PXD2B, DHX40, CFDP1, SCAMP3, DENND4B, N4BP1, RAB34, ANAPC2, BLOC1S5, TNRC18, TTC33, KIF23, EIF5B, KCTD9, CHD8, VAT1, CLK1, PAPOLG, PRKCE, WDR47, TAF4B, TRRAP, SNAPIN, NES, ATP7A, ABL1, PI4KA, RSRC2, DHCR7, NELFA, CCNB2, CEP55, RBMX, SRSF1, GATAD2A, USP42, SART1, BRPF3, WDHD1, PNISR, ZNF691, HNRNPM, PPP2R3A, RPRD1B, DPF2, AP1AR, CTTNBP2, CAMK2G, SLC20A1, SFMBT1, KIAA0930, TMPO, NUP210, RAPGEF6, POM121, MED26, LARP6, XAB2, PPAN, MAPKAPK3, SERBP1, ZCCHC17, SPECC1L, YOD1, SMAP2, AFDN, SURF6, ORC1, ZDHHC14, KDM5A, ADD1, ARHGEF10L, GRK6, BTRC, UNC45A, TP53, SUMO2, HELB, TSHZ3, PCGF6, PARD3, SEC61B, TNS3, SIPA1L3, PPA2, ARHGEF18, SRPK2, CCAR1, MATR3, CCNL2, RITA1, RPS27A, HPS4, MCRS1, CENPI, CKAP2, DIS3, KLC2, ATP5F1C, EPHB2, ZNF518A, PDE8A, ANLN, PRR14L, TFDP2, ARHGAP32, IQSEC2, HIRIP3, AKAP12, PRKD3, ZNF608, AIF1L, STAMBPL1, GOLGA4, MAP2, EZH2, RB1CC1, CHAF1A, JMY, MIS18BP1, PARN, NMD3, SIRT1, ATAD2B, RFX7, SMNDC1, BRIX1, NCOR1, YTHDC1, HDAC4, LRRC1, OXSR1, OLA1, NFX1, JPT1, ATP2B1, CELSR1, RNF5, XRCC5, CDK12, LIMD1, CANX, CWC22, CCDC8, SH3RF3, ARHGAP22, AIFM1, NASP, DUS3L, RABGEF1, INPP5J, STARD3NL, BCL2L11, HMGXB4, DDX10, PRMT3, BRD4, EIF4ENIF1, ANKLE2, LRRTM4, YTHDF2, RBM20, TMEM184B, MAP4K4, PTBP1, LRRC47, CD2BP2, WIPI2, DLGAP5, RPLP2, PLEKHA5, CPSF6, MYBBP1A, MIA3, SOSTDC1, LARP7, CDAN1, METTL14, TDRD3, SNIP1, DNM3, MAP7, CLMN, MAST3, CARHSP1, ABCF1, TCF20, SNTB2, CDK11A, DNAJC2, LUZP1, MICALL1, RASSF8, SAMD4B, RAPGEF2, EIF3A, NEFM, BNIP3L, POGLUT3, GSK3B, DNMBP, DBN1, KMT2B, AFF4, PCBP2, SH3PXD2A, ESPL1, AASDH, SACS, RPS20, SRRM1, SEPTIN5, H4C1, MTDH, DDX52, HS1BP3, JAKMIP1, CDR2L, C2CD2L, KALRN, OBI1, UNCX, KIFC1, MLF1, SLC7A6OS, PRKRA, KCTD5, TCEA1, DEPDC1B, CNNM2, PUM1, PI4KB, ARHGEF16, CIT, JPH1, CASC3, NDC80, MAP3K1, TRIP12, SUGT1, ALDH3A2, DBNL, SIK2, CXADR, CUL3, MIDEAS, TENT4B, OCLN, RAD23A, ANKRD28, DENND4A, RERE, GEMIN4, HGSNAT, GGA3, NDE1, UPF3B, USP36, TATDN2, EIF3C, UBE2S, HECTD4, ANKRD52, STT3B, CNNM4, ZFYVE26, FKBP15, MED1, RIOX2, PRDM2, LUC7L3, SLC18B1, TERF2IP, SH3RF1, CCDC180, SDAD1, THUMPD1, SSRP1, WIPF3, DIDO1, NBN, SLC12A4, MACROH2A2, IGF2R, HOMEZ, TFAP2A, PRICKLE3, NUCLEOLIN, RTN4, ZKSCAN4, KANK2, PFKFB2, ADAM17, FYTTD1, CIZ1, CAD, PKP2, KIF18B, ATG2B, CDYL, ZNF521, CYBA, SRSF3, U2SURP, HMGN5, LTV1, SH2D5, TTC7B, ALX4, NFAT5, EIF4H, SRGAP2, TCOF1, CLEC16A, SMARCA4, EIF4B, YTHDC2, RPS27, COBL, ARK2N, SRC, LRCH3, YLPM1, EPHB4, ADD2, TOPBP1, PLEKHG2, TAB2, H2AX, REPS2, AMOTL1, ARHGEF12, TSC2, NSD3, ARFIP1, LRATD2, ID4, ZDHHC5, SENP2, HSPH1, LYST, TMEM192, CENPE, SLC16A10, NOP56, ZFPM1, AMOT, TBXA2R, DUSP9, TBC1D25, CCDC88A, CDK5RAP2, LIMCH1, INO80B, HNRNPUL1, PRPF40B, ZSCAN5B, UBR5, PHKB, TLN1, VAMP8, METTL3, NOC2L, HTT, FHOD1, CDC42BPB, VRK3, ALKBH5, SNRNP70, GPSM2, CCNT1, HNRNPD, PPME1, EEF2K, BAD, GPATCH2, POLR1F, RSRP1, ANKRD50, KCTD3, SPECC1, SPTBN1, KAT7, NAB2, SRFBP1, GIGYF2, ZNF22, OSBPL8, SGTB, DYNC1H1, HNRNPA2B1, EPB41, ATN1, IRS4, TXLNG, IKBKG, PDE4A, RNF214, BET1L, PDAP1, HDAC1, COIL, HNRNPLL, PDLIM7, RIOK1, BUB3, TFDP1, TOR1AIP1, TTC28, LNPEP, SEPTIN9, PPP1R9A, HTATSF1, PPP1R13B, CD2AP, KDM3B, PALS1, PHLDB2, ATXN2, RPTOR, NSRP1, C2CD5, TACC2, PBK, MAPKAP1, LIG1, CCDC43, ZNF823, CHEK1, SF3B1, HDGF, CHAF1B, GLDN, NHSL3, DMXL2, THADA, SIPA1L1, SETDB1, DLG5, WDR33, ARFGEF2, ATRIP, STX12, C1orf35, SLAIN1, CEP78, U2AF2, TMX1, SOWAHC, RAB3IL1, FBXO4, KIAA1549, PTPDC1, BAIAP2, PPIP5K1, KHSRP, PHRF1, RACGAP1, HOXA11, MIB2, NIFK, DMTN, BNIP3, EIF2A, DSP, CAMK4, NDRG1, ULK1, PACSIN3, MSH3, CEP43, GPSM1, PATL1, PRRC2C, FOXO3, ZFP36L2, UBN2, CLASP2, SSBP4, SACK1B, LMO7, NOTCH2, PDLIM1, IRF2BP1, ADGRL2, CDK1, MED13, L3MBTL3, AFAP1L2, DNAJC14, KATNB1, SH3GL1, WIZ, CWC25, PRKAB1, ATAD2, RPUSD2, NFATC3, PCYT1B, PRKCB, CNOT2, FOXK1, PHF21A, CAMSAP2, TERF2, AIMP1, ATF7IP, LENG1, PPP1R7, R3HDM2, FNIP1, DOCK4, TEX2, ARHGAP17, FARP1, CIC, TSC22D2, VPS13D, MARK2, PRR12, KIF13B, MACIR, RNF113A, PGAM1, PIBF1, NEXN, ARL6IP6, TRAPPC9, RAB3GAP1, NOP16, KIF2C, MECP2, DAXX, WRAP53, NFIA, RAI14, INTS1, PROSER1, FUBP3, ZBTB44, ZFHX3, GPALPP1, SF3B3, PPFIBP1, CDT1, BAP1, TRAK1, FYN, AMFR, ARHGEF40, NCBP3, NEK3, ERCC6L, POLR1C, TNIK, DCK, SFSWAP, BICD2, PPFIA1, CEP170, WDR75, NEK9, GPBP1L1, SCML2, OGA, HDAC2, PLCH1, TRPT1, GRID2IP, ACIN1, CDCA7L, CACHD1, EPS15, ARFGEF3, PLIN3, RTF2, SMPD4, DSG2, CBX5, PPM1E, RNF181, USP8, SAP30BP, FAM219B, OFD1, CHD1, CCDC92, ALDH18A1, POLR2A, ZRANB2, RASGRP2, CDK11B, TMCC1, PPP1R35, MAPK1, ZNF638, SCARF2, YBX3, EIF1AD, IDO1, EPS8, POP1, ALDOA, NUMA1, ZNF106, RGPD5, MPZL1, RPL19, ELAVL1, SNAP23, PDXDC1, IWS1, TMEM163, KMT2D, NAP1L4, BZW2, PPM1J, RBM10, IGF2BP3, ESYT2, KIAA1217, MCM8, MYBL2, CHCHD3, TRAFD1, SARNP, SCFD1, BACH2, SORBS3, CHD4, SCAF1, HNRNPA1, FCHSD2, MAP4K5, TLE4, ACAP2, DNAJC6, REPS1, ZNF592, ZMYM3, YRDC, GIPC1, TTF2, IRS1, GRK2, USP15, PLEKHG3, CEP128, ZC3HC1, MORC3, SLC38A1, AARS1, YDJC, ITPR3, SAMHD1, SPIN1, SH3BP4, RFX5, SRRM2, PRKCD, WDR43, NOL4L, DYNC1LI1, NOP2, OSBPL5, CARMIL1, ZEB2, CHD1L, CUX1, TFEB, GYS1, RBM12B, MIA2, SNTB1, MEX3C, CHMP7, CRIP2, PDPK1, TOP2A, NDC1, CSE1L, WBP11, SF3B2, SEC31A, PKMYT1, STX16, SBF1, RALGPS1, SLC29A1, RCHY1, PACS1, ANK2, SDHA, ZCCHC7, ZNF326, WASHC2C, WDR19, SND1, WDR44, NUP155, SMARCC2, HSP90AB1, APPL1, KSR1, GPHN, CCZ1, OXR1, KDM1B, PNKP, RBM39, MLX, PRR11, GTF2I, CENPC, OSBPL7, ARHGEF10, TFPT, PHIP, ZNF444, PAGR1, TMEM160, GTF3C4, SPTY2D1, RBMS1, RPL15, EEF2, GPRIN1, RGL2, SSR3, POM121C, PIGB, GTF3C2, TMOD3, KLHL29, KNL1, RAP1GAP2, USP6NL, EXOC1, CDC42EP1, YY1, SAFB, ZC3H15, BIRC6, AP3D1, RHBDF2, SRSF2, GPN1, CORO7, BRSK1, NAB1, SKA3, RPS6KB1, RNF25, OSBPL3, SMCR8, PRKAA2, SPIDR, EPC2, NUP50, UFD1, MAPK13, ITPRID2, LMOD1, RPRD2, UBE2T, TMEM100, SBNO1, METTL6, BAG3, KLHL22, ZNRF2, ARID1A, MYCBP2, PHF2, TRIO, LASP1, RLF, NOL8, SLC7A11, SRI, ARHGEF2, AKAP10, TBC1D22B, LIN9, LRRC41, SETD1A, DVL2, STK38L, PNMA8A, ABCE1, NHEJ1, ARHGAP19, HDLBP, STK38, UCK1, SDE2, CLVS2, SLC20A2, STIP1, RPL4, TRIM33, SRSF8, SRSF10, RNF2, TNRC6C, ANKRD12, POU2F1, DACT3, DDX46, PDLIM4, PPIG, HERC1, KIFBP, MPRIP, PTTG2, SLF2, CTIF, CENPB, SUFU, NHSL2, SLC6A15, SRSF12, RUFY1, ARHGAP5, PTCD2, ARFIP2, HSPA4L, CGN, ANKS1A, GTPBP1, NEURL4, ARVCF, STBD1, DPYSL5, ARPP19, GRIPAP1, GFPT2, SAMD1, C14orf93, ZCCHC8, UBAP2L, CLASRP, SRSF7, ELL, SLBP, SPART, ARHGAP21, ARID5B, CASP6, NCOA7, BIN1, ZNF423, MSANTD2, PIAS1, PLK1, PPP1R3E, SCAPER, PHC3, ARPC1B, LMBRD2, FKBP4, DAPK2, YEATS2, NUP153, PALD1, DMAP1, PRR14, EXOC7, XPO1, ZC3H8, TACC3, TOPORS, ATXN7L2, KIF1C, TMC6, DDX50, ST6GALNAC1, CHEK2, NCKIPSD, ZNF395, MDC1, RBM17, CRTC3, BRWD1, SPIRE1, ALG3, TAF6, LRCH4, DOCK9, MARK4, KATNA1, FSAF1, BICRA, PKM, ORC2, ATP11C, RPAP1, KIF22, HDGFL2, UNK, HASPIN, CTR9, ARHGAP8, THOC3, EAF1, PABIR2, ARHGEF26, KAT6A, CAP2, SEC16A, ACSS2, NSMCE4A, AKT1S1, ARFGAP2, RSL1D1, EIF3J, SAV1, DOC2A, MTFR1, AKAP13, LATS1, REEP2, STMN1, SCRIB, STRN, POLE, WRNIP1, ASXL2, EHBP1, CNN3, SYAP1, VIPAS39, UTP3, RBBP6, MSL1, NKAP, CCAR2, MTOR, STARD13, FAM117B, SVIP, PRDX2, ANKZF1, HNRNPF, ANAPC1, NCBP1, MEPCE, MARCKSL1, USP10, CDC5L, PRKCQ, SSH1, PLEKHA2, SMN1, PFKP, APIP, CLINT1, RBBP5, LEO1, PIMREG, DDX5, SRCIN1, FMN2, ARHGEF6, CDC27, FRYL, SLC4A1AP, ANP32B, SEC23IP, MAPRE1, PAK1, EFNB3, RAI1, RIOK3, SATB2, FBXL20, KRT18, SRSF9, MAP7D2, CALU, TUBA1B, EXPH5, ZXDC, PARP1, LBR, MYO18A, TPD52, ACTR8, PEAK1, AGAP2, PRR5, MAP1B, KDM3A, SDK2, USP14, WDCP, SALL3, ARHGAP27, ZNF174, MEF2D, SH3BP1, HSD11B2, CHMP2A, SGO2, BRD2, CLSPN, CFAP410, REEP4, GLYR1, OSTM1, NAA10, PPP1R14C, DDX54, SMG6, MYSM1, RBM34, VIM, FGD1, VPS50, CRYBG3, EEIG2, IFT43, EIF2S2, AGFG1, KMT2A, LZTS1, EGFR, DGCR8, FANCM, MAD2L1, NCOA2, PRRC2A, ESCO2, CTU2, CASKIN1, TUT4, FBL, NR2C2, PRPF40A, ASAP1, XRN2, ISL2, RALGAPB, FNBP4, AP3B1, MSH6, BRCA2, PRRC2B, CDCA2, VAMP4, MACF1, PA2G4, CBY1, COG5, CBL, SNX17, NCOA5, CBARP, SRCAP, BRD8, C1orf198, MAST1, QSER1, VAMP3, GTF3C3, PCBP1, EIF4G1, SNRPC, ARHGAP1, YBX1, NUP107, RBBP8, CNOT1, PRKAB2, VPS51, FAM110B, TBC1D10B, RAB6A, LARP4B, HELLS, F2RL1, LPIN1, PPP2R5D, DLG1, MTA1, MTHFS, ANKRD17, UIMC1, BCKDHA, PROSER2, ZNF281, BRD1, STIM2, RAB12, FARP2, SLC26A11, DHX9, RPA2, FUNDC2, BUD13, PGRMC1, RIPK2, PALM2AKAP2, APC, STAG2, STX10, LARP4, SRPRB, DDX21, PHF3, HSPB1, PLPP6, NSD2, CDC42BPA, MAP3K21, DDX55, RRP12, DARS2, HNRNPUL2, ESS2, IMMT, PAICS, CCT8, AGAP1, RBM7, USF1, PRC1, MAP4, NGEF, SYNRG, GKAP1, TTBK2, SIN3A, FAM117A, MAP3K3, FGD6, RABGAP1L, NCOA3, BPTF, NBEAL2, MAP3K7, BOD1L1, RPL18A, ISL1, GIGYF1, RPS6KC1, ENGASE, RNF34, ZMYM2, PJA1, UROD, MVB12A, CCNE1, NUCKS1, YJU2, GTF2F1, MTMR6, CMTM4, MVD, ZNF280C, MTBP, CBX3, ARAF, ZMYND8, GPR55, STAU2, PTPN2, RANBP2, CDK17, NMT2, XBP1, MADD, LUC7L2, FLYWCH2, PRP4K, LMNB1, CARMIL2, IFT140, USP47, SP4, VPS72, ATIC, CPEB1, AKT3, DFFA, TRIM9, TOM1, UTF1, KANK1, MRPS31, TASOR, PDCD11, SENP7, DLD, MFAP1, TOP2B, CENPF, CAMSAP1, SMARCAD1, SPAG9, POLR3F, GPM6A, MAP2K7, AKAP5, SNUPN, RIC1, CALM3, PDCD4, ADNP, SH3GL3, FHIP1B, HSF1, ECT2, SYMPK, MYH10, PIKFYVE, HECTD1, ATG4D, CREBBP, PLEKHA7, RANBP3, ATP5IF1, TONSL, MKNK1, FTSJ3, GPATCH11, HAUS8, DCAF8, SIN3B, SLX4, KDM2B, PLCL2, KIF4A, CBX4, BCAS3, PSIP1, TRMT44, PDHA1, TANC2, ATG4C, AKAP1, NOC3L, PPP1R3D, NSD1, ZNF687, MPG, SRBD1, CTPS1, POGZ, DNMT3B, NKRF, MKNK2, PTPN12, POLA2, BBX, VAMP7, HUWE1, FLNB, SGTA, PRKCH, LAMTOR1, RHBDF1, MTMR12, MCM10, WDR59, SLC38A3, XRCC6, KIAA1143, PPFIBP2, WEE1, G3BP1, CSNK1E, EFNB1, PPP1R14A, SLC39A6, NMT1, ZNF185, SUV39H1, HNRNPK, HEBP2, AKIRIN2, FAM53C, MARCKS, EML4, MBD3, NFATC4, MOB1A, MAP9, NCAPG, ARHGEF17, FKBP8, RBM22, CSDE1, SIRT6, CENPT, PGRMC2, PJA2, PHF14, STUB1, STXBP3, DNM1L, CRK, NF2, OSBP, PAIP1, BORCS6, RPS6, BCLAF1, CDCA3, BCORL1, ELOA, ITGA4, RBMXL1, NUP98, ERBIN, NSFL1C, RWDD4, CDK16, CMC2, RRM2, FHOD3, ZC3H18, DCAF1, NIN, NCAPD2, MAGED2, DIAPH3, LCA5, TRA2A, INCENP, TLE3, DBF4, ATG16L1, KRI1, TRPM7, MAP2K2, KLC1, TLN2, AJUBA, ATP1A1, NF1, MYO9A, SLAIN2, CDK18, CCNE2, HSPA12A, PRKAR2A, NCOR2, MTFR1L, POLR1G, GAB1, CTNND1, LARP1B, SH3KBP1, DMWD, MMGT1, PPP6R3, SGO1, DCUN1D5, CLK2, RABL6, RAB11FIP5, TJP1, DDX42, WDR4, KLC3, EMSY, SUPT5H, DPYSL2, SEC22B, PTPN13, PRR36, FTH1, CCDC6, SH3BP2, DDX24, MAPK14, PNN, PDCD5, WASHC2A, TRAPPC5, RBM26, SEPTIN7, TSC22D4, STK39, USP24, ZC3H13, SLC35G2, RPS6KA3, MAPRE2, RALGPS2, GRWD1, DENND1A, RRP1, LIMA1, HJURP, PDS5B, SSBP3, RB1, ATL1, MCF2L, GLI3, LMNA, FAM169A, RFLNB, RAPGEF1, MARF1, GCC2, KIF21B, PALM3, PSMB6, HIVEP1, RAD54B, POP4, LSM14A, EIF3H, ABI1, DEAF1, RELB, UBE4B, CDCA5, MAP3K4, RPS6KA1, UBE2O, NRDC, MTCL1, KIF20A, PABIR1, HEATR1, GGT7, RBL1, DCP1A, CERT1, PSMA5, PPP3CC, RAF1, XPR1, DDX20, GTF3C1, PHF6, VBP1, RAN, XPO4, GPATCH8, SNRK, MINK1, NEDD4L, PLCL1, CCNL1, ATG9A, RAVER1, RMI1, SSB, RAB10, ADAM22, CHERP, JUN, OPTN, SRP72, TLK2, DNPH1, RBBP7, MPDZ, EME1, MTSS2, HDHD2, AUTS2, ACD, RTEL1, EXO1, RPGR, CSTF2, ITPKA, SNX1, PCNP, MED15, NFIL3, NOLC1, AMER1, DOCK1, JADE1, ZYX, SLC4A7, RNF123, NIPBL, EIF3G, MAPT, RBM48, ZNF318, ZCCHC9, UBAP1, TTC3, PPP1R12A, HIVEP2, VCPIP1, RPL27A, ASCC2, IQGAP2, SIK3, PPP1R18, JAM3, PHLDB1, PHF23, USP28, LSR, FCHO2, MRGBP, SORBS1, IBTK, OTUD5, PICALM, SRRT, NCAPD3, MLXIPL, MAP7D3, PIK3C2B, AMPD2, EEF1D, SNW1, FIP1L1, SPATA33, ATG2A, TRAPPC12, ZC3HAV1L, BSG, SUPT7L, NUMB, HACD3, CCDC88C, LYN, FLNA, ABI2, RALBP1, PTDSS1, EDC4, UTRN, ZC3H4, GAPVD1, KIF21A, MLLT10, EPB41L3, C1orf52, TJP2, IRS2, ARL6IP4, PDCD6IP, STEAP3, ARFGEF1, ZC3HAV1, NECTIN2, DMXL1, IRF2BP2, CCDC9, CASKIN2, RAB9A, ZBTB21, ADAM9, ZNF576, OTUD4, BACC1, ADH5, PTDSS2, RALY, KCTD12, SNX2, RADIL, UBQLN1, GSK3A, OTUD7B, KHDRBS1, SCAF11, TBC1D4, PPP1R13L, MGA, RBM14, TBC1D2B, USP1, USP22, CLCN7, RRAS2, ZFC3H1, DDX39A, TAF1D, EPB41L2, CDC25C, NIBAN2, PBRM1, KLF3, VAPB, TRIM56, PTGES3, RAMAC, NRBP2, PSMD1, RREB1, PYGO2, GEMIN5, NCAPH, CEP170B, DIP2B, MKRN3, ABCC1, ARHGEF7, RPP38, GLCCI1, BAIAP2L1, SASH1, BRCA1, SCYL2, MPHOSPH10, THRAP3, CTNNA1, RPA1, ARHGAP12, MAVS, SCYL3, RNF31, SNAP47, FXR2, CUL4A, CABLES1, BOLA1, LEMD2, NUP214, SUGP2, TBC1D9B, PAK4, PHF8, TAF2, NISCH, MAP1A, TPD52L1, PKN2, EFHD2, RAB8A, SON, ENAH, SMARCC1, ZNF24, MPHOSPH9, E2F2, RBM15B, CASP8AP2, SETD2
